Paper: PMC11353863
Gene lists read by software from the paper's tables and supplementary files (Rummagene). Names were converted to human gene symbols, whatever the organism studied; row order is not kept.

Column: healthcare-12-01652.nxml-Table_2-Unnamed_0
Genes (18): KRT1, KRT10, KRT14, KRT15, KRT16, KRT17, KRT18, KRT19, KRT20, KRT26, KRT27, KRT3, KRT34, KRT36, KRT37, KRT5, KRT7, KRT9
